Paper: PMC10720068
Source: Rummagene, which extracts columns of genes from supplementary tables. Genes are given as human symbols even where the study used another organism, and not in the table's order.

Column: 13287_2023_3610_MOESM3_ESM.xlsx-Putative_vCMs_markers-Ventricular-specific_cardiomyocytes_vCMs
Caption: of potential surface marker candidates, only genes that were up-regulated in both BJ and ES0**3**  Additional file 3: Table S3. List of putative surface markers for isolation of ventricular-specific cardiomyocytes
Genes (30): ABCG1, ACKR3, ACVRL1, AXL, CD200, CD248, CD7, CYP2W1, DDR2, EFNB2, GJA1, GPC3, IGFBP3, ITM2B, JAK2, KDR, MME, MST1R, NHERF1, PDGFRA, PDGFRB, PDPN, PLAT, PRKACB, SLIT2, SPARC, SRPX, TGFBR1, TSPO, VSIR
